Source: Rummagene, which extracts columns of genes from supplementary tables. Genes are given as human symbols even where the study used another organism, and not in the table's order.

Genes (5): BACE1 CDK2 MAPK8 MCL1 PTPN1
Column: ijms-24-16120.nxml--Target
Caption: are provided, and their affinities have been obtained experimentally. This information is summarized in **Table A2**  Summary of the FEP dataset from KDEEP [46] and Wang et al. [27]. This table displays the target (protein family), the reference PDB id used, the number of ligands positioned in 3D in each structure, and the experimental affinity range of complexes belonging to the same protein familyMCL1BACEp38PTP1BJNK1CDK2Tyk2Thrombin

Paper: PMC10671244
